Gene lists read by software from the paper's tables and supplementary files (Rummagene). Names were converted to human gene symbols, whatever the organism studied; row order is not kept.

Genes (27): KDM3A TSPYL2 ADM TREM1 TCAF2 ABI3BP DTNA CXCL8 DDIT3 LRRC49 MME HK2 PPP1R3C FICD HILPDA GBE1 DNAJB9 NOG BNIP3 NUCB2 SEC11C KCTD11 STC2 MROH9 LOX HSPA13 FABP3
Column: 1471-2407-14-40.nxml--Gene_symbol
Caption: hypoxic fragments derived from ten patients were subjected to expression profiling. A total of **1**  Genes up-regulated by hypoxiaPPP1R3CHK2GBE1KDM3AKCTD11FAM115CBNIP3DNAJB9MMEIL8DTNAC7orf68LOXHSPA13LRRC49STC2TREM1CDR1ADMNUCB2TSPYL2DDIT3C1orf129FICDFABP3ABI3BPNOGSEC11C

Paper: PMC3905926
